Paper: PMC10778516
Gene lists read by software from the paper's tables and supplementary files (Rummagene). Names were converted to human gene symbols, whatever the organism studied; row order is not kept.

Column: cancers-16-00129.nxml--Evidence_Summary
Caption: 258 reported hsa-miR-100-5p mRNA targets were found. We shortlisted six well-studied hsa-miR-100-5p target genes (**Table 2**)  List of hsa-miR-100-5p target genes with strong interaction evidenceTargetIGF1RPLK1FGFR3MTORHOXA1SMARCA5
Genes (6): SMARCA5, HOXA1, PLK1, FGFR3, MTOR, IGF1R
